Paper: PMC4287802
Gene lists read by software from the paper's tables and supplementary files (Rummagene). Names were converted to human gene symbols, whatever the organism studied; row order is not kept.

Column: main.nxml--Gene
Caption: This region contains more than 40 known genes (**Table 2**)  List of genes within deletion 12p12.2–p11.22SLCO1B3SLCO1A2SLCO1B1RECQLABCC9IAPPKCNJ8PYROXD1GOLT1BGYS2LDHBCMASST8SIA1ETNK1SOX5BCAT1LRMPKRASCASC1RASSF8BHLHE41SSPNITPR2FGFR1OP2TM7SF3MED21STK38LARNTL2PPFIBP1MRPS35KLHDC5PTHLHCCDC91FAR2ERGIC2OVCH1TMTC1
Genes (37): ABCC9, BCAT1, BHLHE41, BMAL2, CCDC91, CMAS, DNAI7, ERGIC2, ETNK1, FAR2, FGFR1OP2, GOLT1B, GYS2, IAPP, IRAG2, ITPR2, KCNJ8, KLHL42, KRAS, LDHB, MED21, MRPS35, OVCH1, PPFIBP1, PTHLH, PYROXD1, RASSF8, RECQL, SLCO1A2, SLCO1B1, SLCO1B3, SOX5, SSPN, ST8SIA1, STK38L, TM7SF3, TMTC1
